Source: Rummagene, which extracts columns of genes from supplementary tables. Genes are given as human symbols even where the study used another organism, and not in the table's order.

Genes (258): PTPN3 HAT1 COL18A1 DPP8 SLC13A3 HLA-DRB1 SECISBP2 ZNF33B KRTAP4-7 DUSP4 SLC38A2 REXO2 COLQ SULT1E1 TSFM CACNA2D2 AMDHD2 STK10 MEF2B GABPA ZNF502 COX8A CSH2 GLE1 CNTLN ATPAF1 CD47 ADAM12 ITGAX TIAL1 FOLR3 CHEK1 KCNS1 SLC26A2 TMEM87B MSH6 PTPRG CCNJ SENP7 SLC24A4 HGD CLSTN1 TRIM27 BDKRB1 COPS5 MORN2 CD79A TMEM150A SLC7A1 GALE STOX1 PEX3 OPCML SLC7A2 PER3 MBTPS2 ITGA3 PI16 FRYL REC8 BAG6 TLK2 LGI2 SH2D3C EGFR RAB33A NCDN ZNF777 AMPH MINPP1 THAP8 FURIN UBE2A SEC24C CRTC3 ELF1 PSG5 FRMD6 RTN4R TMEM248 SNAPIN PLCB4 PFKFB3 ADARB2 S100A2 ARV1 COG3 EBF3 RHOG FOXJ1 MAP3K20 TUBGCP6 MED1 FOXP1 YIF1B MAT1A TSEN2 ISLR2 NUDT13 MAN1B1 ZMYM1 C5 SLC25A21 PCNX1 BRD10 TRPC4AP FANCD2 MMAB ZNF652 SYNDIG1 RSF1 NCOR2 HELZ ADAMTS5 EIF3B SPATA21 ELK4 CDC42BPA AP3B1 SLCO1C1 OTOR NFKB2 STAU2 AGPAT1 KLHL23 THADA NSUN7 FAM13A TAF6 SOCS6 TMEM245 RTN1 NGLY1 NR1D2 BTG3 KCNJ13 P4HA2 NRP1 MTMR6 PLXDC2 TOMM20 ZNF615 MECR NLGN4X DAZAP2 GSPT1 BRD1 EXTL2 MYCBP2 FGG TRAPPC8 USP3 IMMP2L JADE1 TET3 GSG1L DIABLO DNASE1L1 C6orf62 PIR SLC66A3 DPYSL5 SRFBP1 NAPEPLD ELOVL5 PSMG4 MBOAT2 FAM177A1 B4GALT1 SBF1 SCNM1 CBFA2T3 PVALB DIPK2B ZNF783 ALS2CL PTPRE LRRC31 FYCO1 ZNF354A HMBS PLEKHB1 GLS2 APBA2 WNK1 EIPR1 NOL4 CYBA LMBRD1 LRP6 GTPBP2 IKBKB MAP4K4 COX10 PSMC4 PPP1R2 MGMT RESF1 GDPD3 LGALS9 HMOX2 SPARC SPRY3 STK4 DAP PLAT BAAT HMGCR PAK1IP1 ARHGAP12 ITGB5 FMNL2 EPHB2 DTWD2 CYGB IPO8 PRKAB2 ELOA MMP11 SPAG9 ZNF605 AHI1 ELL2 GOLGA1 PLXNA2 PARP2 SLC20A1 ACBD5 PREX1 DNMT1 THEMIS2 F5 MFSD11 WT1 DARS1 DRC8 USP24 TRIM59 CEP95 WDR27 ABHD18 TMEM50B RAB11FIP2 CDC42SE2 GOLGB1 CCDC14 PSME2 PGBD2 MORC4 USP7 G2E3 MCEE SLC2A4RG TROAP OTULIN HECTD1 ARFGAP3 CPB2
Column: 11999_2010_Article_1341.nxml--Symbol
Caption: PEMF affected gene expression in MG-6**3**  Main upregulated genes related to bone formationSTAT 3HOXA 10AKT1CALM1P2RX7FN1COL1A2SPARCVCLTIMP1

Genes (8): FN1 P2RX7 TIMP1 SPARC CALM1 COL1A2 VCL AKT1
Column: 11999_2010_Article_1341.nxml--Gene
Caption: PEMF affected gene expression in MG-6**3**  Main upregulated genes related to bone formationSTAT 3HOXA 10AKT1CALM1P2RX7FN1COL1A2SPARCVCLTIMP1

Paper: PMC2895828
